Paper: PMC8305504
Gene lists read by software from the paper's tables and supplementary files (Rummagene). Names were converted to human gene symbols, whatever the organism studied; row order is not kept.

Column: 40246_2021_347_MOESM1_ESM.csv--Unnamed_2
Caption: At the 5% False Discovery Rate, there were 9569 differentially expressed genes by location, **1**  Additional file 1: Table S1. PSI significant by tissue location
Genes (687): AKR1A1 FAM3A KRT8 SLC35F5 KTN1 KXD1 RNF14 ITGAE DCAF6 DHRS11 TRAF4 GALE TMEM53 ATXN2L SET KIF22 MCRIP2 TIMM17B G6PC3 ABI1 SCMH1 POP5 NAA38 GLS PRKCSH PPP1CC CXXC1 PKIG MAN2C1 SGSH DGLUCY QRICH1 FDFT1 RHOT2 ISOC2 PIEZO1 DNAJC19 CEP170B MGAT1 IFT20 ESYT2 SELENOS METTL17 MRRF HSF1 PSMG3 USP39 GCNT3 SLC3A2 SLC35B1 RASSF1 CSTPP1 KHNYN MED16 DAB2IP NPRL3 THAP4 FBXO38 POLRMT AKAP8L MRPL51 APPL2 POLR2H CDK2AP2 MAPKAP1 CNDP2 CCNG1 RBCK1 SMIM22 DGKA SLC7A6 SRPRA ZNF76 GBA1 SPHK2 NXF1 NR1H3 ATP2A3 SERPINA1 SMIM12 LIMK2 GSN FXR2 KCMF1 UGP2 ARLN DNAJC21 DDX49 SLC46A3 UAP1 RBM39 DUS1L B3GNT8 CCNL2 PLAUR ARHGEF10L UFD1 MINK1 ACP1 BUB3 PTCD3 DNAJC5 CCND3 CIDEB INPPL1 LYRM2 AAAS MTX2 OCIAD2 PHYKPL ANO9 TRAPPC12 PAXX NSUN5 GRIPAP1 TNFRSF14 HP1BP3 APLP2 GTF3C5 TRA2B PAQR3 NADK OCEL1 SECISBP2 ARRB1 CRELD1 CDC42SE1 AP2M1 CNOT7 PAK1 SRSF11 THRA CLSTN1 NTMT1 DNM2 MRTO4 OCIAD1 RAB6A ATP5F1D TGIF1 CHTOP MCRS1 METTL3 SSBP3 LRP5 PLCB3 RAF1 BCAS4 AURKAIP1 MICALL2 UBQLN1 PSME3IP1 PTGR1 DOK4 ILKAP CNOT1 NELFCD LSM14A GBA2 CD47 BRAT1 CXADR ANXA2 EVL MFF PYCARD FAM32A TCEAL9 BANF1 SAT2 MPZL1 VMA22 NUMA1 LUC7L TTC17 UBE2D3 WSB1 LRATD2 PTGES2 SRSF9 SPECC1 ICAM3 SLC35H1 VDAC3 CD74 PLEC FHIP1B CASP1 CANT1 TTLL12 ZCCHC17 PTPA OXSM C15orf40 INF2 AIMP2 MRPL18 HNRNPH1 ATRAID TMEM214 LRATD1 WLS GSDMB ANKRD10 SRRM2 ITGB1BP1 OPTN RPS27A GRK6 UPF3A EPS15L1 EXOSC8 METTL25B CHKA IRF3 SAR1B DCAF1 SLC44A1 ATG4B PDE4DIP CXCL12 TRIP10 MPPE1 ARSA PRKACB AMZ2 TMOD3 SAP30BP GPAT4 GLMP H2AC6 RNH1 AUH ERCC1 PIGG USP34 MAT2B TMEM50B PTOV1 EMC4 PABPC4 AGPAT2 GLYR1 BCAT2 ULK3 PIGF CYBC1 PLA2G2A DDX17 PDCD2 TM7SF3 NCK2 TIMM8B GPS1 NECTIN2 CCDC88B BRF1 DECR1 BCL2L1 NFE2L1 CRK ABHD3 RAP1B EIF5A STRADB HNRNPC ACADVL ALAS1 SELENBP1 PTGER2 IP6K2 PIP4P1 ZBTB7B SNRNP70 TMEM138 MBOAT7 RAB25 HDHD3 ZFPL1 TIMM21 SLC35A2 KRABD5 REX1BD MSL1 PCGF3 ACAD8 SRSF5 TMED4 YWHAZ HNRNPM TSPAN1 TPM1 HDGF HEPH DGKZ RIOK3 ACOT7 PPP3CB HNRNPU CUTA INO80E CIAO3 MYO15B DPM3 DEXI MYO9B HSPB1 SF1 TMEM87A KIAA1217 ZFP62 MTDH HPS1 EMC8 MOGS GOLM2 UBL5 CYTH1 OGG1 ERP29 PDCD10 SNRPA1 TIMCC KCNQ1 MIX23 HNRNPLL ARHGAP27 GUSB ABHD5 CYB561A3 FCGRT SRSF6 CIAO1 DMAC2 FUS FBLIM1 DCN FAM3D HNRNPH3 CRAT LPCAT4 LENG8 CARM1 KLHDC2 UBE2D2 SEC13 OGA B3GAT3 SLC37A4 AKAP9 ELP6 PACS2 VPS52 CCT7 PWWP2B CNOT3 NPEPPS UQCR10 RAC1 SNU13 STAT6 CHD3 TRIQK MORF4L2 SDR39U1 MBD6 ADRM1 MDK STAU1 ARFGAP1 ACTN4 ZDHHC18 CCM2 SH3GLB2 NDUFV3 MGLL CLK3 TPM4 MYL12A STK25 LTBP4 SMPDL3A TMEM134 RBM17 NT5C FYRD1 CTBP1 FAM174C CTTN HNRNPUL1 UBE2I HNRNPA2B1 FASTK TMPO PNISR TANK ZNF91 YIPF1 SDCBP WDR55 KLK1 PRMT2 DNAJB2 CD46 ENTPD6 SH2B1 SRSF3 FBP1 RER1 RTN4 MTMR11 SNX3 EWSR1 SNX19 RCAN1 TTC38 PSMC5 LARP7 GSTK1 NPLOC4 RPAIN TMEM183A SMIM19 ACIN1 GFER GDI1 OGFOD3 RPSA2 DCTPP1 CCNL1 BCKDK PTK2 TRABD2A RNASE1 RNF123 DELE1 MIA2 THAP7 JUP ZCCHC2 SPG7 CSNK1D TMEM120A TRPT1 SF3B1 PIGO ENOSF1 CST3 SUB1 NARF DUSP3 TOR1B TSPAN8 PYM1 ATP6V0D1 DERL2 VPS28 TMPRSS4 CCDC88C SLC39A7 CIRBP CASP7 MAST2 APEH DENND1C GART PDCD5 CD63 SERPINB6 ORMDL1 R3HDM4 ECHDC2 SCOC PPP2R5C MRPL55 ZC3H4 TP53I13 RNASEH2C FBXO7 SLC25A39 TOR1AIP2 TMEM230 B4GALT4 CD44 NPRL2 COA4 SLC67A1 ACSL5 ZNF317 PCYT2 PLPP5 SNF8 ZNF428 RPS24 NUTF2 ENY2 RPS6KB2 CALR AHCYL2 TIAL1 ZNHIT3 PSMD6 AIF1 DNAJB12 FLOT1 UQCC1 NCOR2 OTUD5 RBM10 WDR13 IVNS1ABP SYNPO2 SRSF7 PMPCA COPB2 PI4KB TSC22D1 ESRRA ZFAND6 NARS1 BECN1 PSPC1 CHMP1A GPR137 CHTF8 ZNF384 BAX CEPT1 TNIP1 BOLA3 APEX1 LCOR RBM23 NIPA2 MKNK2 CAST IFI27 CACFD1 RNF167 ASPH SLC66A2 GTF2F1 MGME1 TMEM126B TAX1BP1 RXRB REEP4 FXR1 MACF1 FBXO3 EMC9 GLYCTK SLC67A2 CARS2 EZR CNIH4 PDXDC1 GOLGA4 SMPD1 ABHD12 ANTXR2 USP19 NFKBIB MPRIP TPRKB U2AF2 RTL8A ZFP36 MAP7D1 EIF3K NCOR1 CLCN7 MAPK3 AHNAK PARK7 HNRNPA1 NBR1 PSMD11 ANKRD9 GOLM1 DPP9 CHPT1 GGA1 HNRNPR MRPS18C DDX39A CLINT1 PRPF3 CYFIP1 ABHD11 NBEAL2 GPRC5C CARD19 DYNC2I2 ZMIZ2 TRIM3 NIT2 NUBP2 ARHGEF1 PFKFB2 BAP1 TRABD ANAPC15 FAS TCEAL8 TRA2A RPL15 ECHDC1 RSRC2 PPP1R16A TRAPPC6A HNRNPDL APRT RNF126 SMAGP NISCH COLGALT1 PPP6R2 JMJD8 ATL2 OXNAD1 FHIP2B SLAIN2 COA5 OS9 TBC1D20 ZFYVE19 ELP5 CLK1 HRAS BCCIP SIGIRR PSAP ADPGK FHL2 TASOR USP33 FUT3 LSR ARGLU1 STX10 NSMCE4A AUP1 KAT5 POMGNT1 SLC75A1 FAM219B ZNF524 CEACAM1 SFPQ SRSF10 CISD3 APH1A DCTN2 MPDU1 COX20 MRPS21 CDC16 RNF220 FBH1 PCGF5 QSOX1 NCOA4 STAP2 KIF16B DAZAP1 FBRSL1 C12orf75 DCTD TMEM259 UROD DENND2D ANKRD11 TAF15 HYI EHBP1L1 GPBP1 RPL22L1 IL17RC SPATS2L FPGS NAPRT PLSCR1 SELENOP MTRFR NIT1 VAPA

Column: 40246_2021_347_MOESM2_ESM.csv--Unnamed_2
Caption: Three ileal samples highlighted by the solid blue triangles in Fig. 1a,b (**2**)  Additional file 2: Table S2. PSI significant in spliceopathy compared to ileum
Genes (142): ASAH1 PCED1A TRAK1 DCTN2 BFAR INF2 CASZ1 AHNAK MSL1 VPS26C CAPN15 PLPP5 ITGAE BTD DFFA FGFR1OP2 NFX1 FUS ZNF567 ZRANB2 ANKRD11 RTN4 OPTN TGOLN2 BCL2 CRB3 USP6NL CXADR FNBP1 ZNF451 LSR NR5A2 BZW2 ZC3HAV1 ABCC3 SERPINA1 GIT2 MTMR11 NECTIN2 MYO15B CRAT NIT1 ARSD HPS1 GNAS YTHDC1 EIF2B5 ITPRID2 MIA2 SPG7 SRSF9 KMT5B CLIC5 BECN1 SLC39A5 DAZAP2 SUPT20H TFDP1 UBTF GRAMD1A KIF13A CAMK2D EPS8L3 GLYCTK CAP1 TAF1 CEACAM1 WWP2 LRATD1 CYB561A3 ACSL5 CCNL1 ENTPD6 IP6K2 GOLGA7 SLC35G1 EIF4E2 CDV3 PREPL DCAF7 ZEB2 PLEKHB2 AFMID CNOT2 PPP2R5C ACOT7 OAS2 SLC39A9 PKP2 G3BP1 PAPOLA SORL1 TP53I11 SLC30A5 KHK NFE2L1 YTHDF2 PC DSC2 KDM5C RPUSD3 MGAT4A YLPM1 HHLA2 VTI1A SLC12A2 SIDT2 PCGF3 HNRNPR PTPRK SRSF11 SPATA6L DEF8 POLR1D PATZ1 RIN2 BCAT2 ECHDC2 PLEKHA7 MTMR10 FHIP1B SLC25A23 TMEM80 DNAJC5 PCGF5 CAPG FBLN1 ZCCHC10 UPF3A EIF5A WDR33 MYO19 CRELD1 CAST TCF3 ASPH MGAT1 SPOP MYH14 HNRNPA2B1 DPP9 NSD2
